Gene lists read by software from the paper's tables and supplementary files (Rummagene). Names were converted to human gene symbols, whatever the organism studied; row order is not kept.

Genes (25): MEI1 TOP6BL MRE11 MLH3 RNF212 NBN RAD50 MSH4 REC114 MUS81 DMC1 RAD51 SPO11 EXO1 IHO1 HFM1 CCNB1IP1 MEIOB SKIC8 MSH5 MLH1 MEI4 CD151 MSH2 BLM
Column: media-1.xlsx-Supplemental_table_S1-Supplemental_table_S1_gene_list

Genes (24): SKIC8 MEIOB NBN RAD50 MSH2 MEI4 RNF212 SPO11 CCNB1IP1 RAD51 DMC1 REC114 EXO1 MRE11 TOP6BL MSH5 MLH3 BLM MLH1 IHO1 MUS81 MSH4 HFM1 MEI1
Column: media-1.xlsx-Supplemental_table_S1-Unnamed_4

Genes (26): RNF212B SPO11 MEIOB MLH3 MSH2 CD151 MSH4 MEI1 RNF212 IHO1 MRE11 EXO1 MLH1 HFM1 REC114 DMC1 MUS81 BLM MSH5 MEI4 CCNB1IP1 RAD50 TOP6BL SKIC8 RAD51 NBN
Column: media-1.xlsx-Supplemental_table_S2-Supplemental_table_S2_PAML

Genes (9): SKIC8 MSH5 MLH3 TOP6BL RAD50 MRE11 SPO11 MLH1 MSH4
Column: media-1.xlsx-Supplemental_table_S4-Supplemental_table_S4_complex_analyses; media-1.xlsx-Supplemental_table_S4-Unnamed_7

Paper: PMC12642689
